Source: Rummagene, which extracts columns of genes from supplementary tables. Genes are given as human symbols even where the study used another organism, and not in the table's order.

Genes (5): DCN, TNC, COL1A1, COL3A1, SCX
Column: 40634_2022_509_MOESM1_ESM.docx-8-Phenotype_Marker
Caption: tenocyte proliferation on different CTMs, growth curves were fitted using non-linear regression (Supplemental Fig. **1**)  Additional file 1: Figure 1. Fitted growth curve of cell number over 7 days. Table 1. Adhesion of tenocytes. Table 2. Proliferation of tenocytes. Table 3. Migration of tenocytes. Table 4. Expression of phenotypic markers in tenocytes cultured on connective tissue matrices over time. Table 5. Expression of inflammatory markers in tenocytes cultured on connective tissue matrices with and without stimulation. Table 6. Expression of inflammatory markers in tenocytes cultured on connective tissue matrices across time. Data Set 1. Adhesion and proliferation of tenocytes. Data Set 2. Migration of tenocytes. Data Set 3. Phenotype maintenance of menocytes across time. Data Set 4. Inflammatory response of tenocytes with and without stimulation. Data Set 5. Inflammatory response of tenocytes across time

Paper: PMC9294091
